Paper: PMC1920519
Gene lists read by software from the paper's tables and supplementary files (Rummagene). Names were converted to human gene symbols, whatever the organism studied; row order is not kept.

Column: 1471-2164-8-167.nxml--Genes_on_OMIM_list
Caption: By studying 27 phenotypically normal, healthy individuals (**1**)  Previously reported (A) and novel (B) CNVsAMY2A, AMY1A, AMY1B, AMY1CGRM1SLC7A2, PDGFRLTAS2R7, TAS2R8, TAS2R9, TAS2R10, PRR4, PRH1, TAS2R13, PRH2, TAS2R14CYFIP1RPH3ALKCNJ16, KCNJ2MBD3L1, MUC16CNTNAP5CNOT4SLC6A12MZF1PCYT1B, PHF6
Genes (7): CNTNAP5, CYFIP1, CNOT4, GRM1, RPH3AL, MZF1, SLC6A12
